Paper: PMC8960411
Source: Rummagene, which extracts columns of genes from supplementary tables. Genes are given as human symbols even where the study used another organism, and not in the table's order.

Column: 41380_2021_Article_1256.nxml--Gene
Caption: chelator that inhibits noradrenergic synthesis. The results of these studies are summarized in Table **5**  Studies testing the relationship between genetic variants and pharmacotherapies for cocaine substance abuse treatment (adapted from Patriquin et al. [146])ADRA1AADRA1DANKK1DRD2DBHMTHFROPRK1THP2SLC6A4SLC6A3
Genes (10): DRD2, DBH, SLC6A3, OPRK1, SLC6A4, ADRA1D, MTHFR, ANKK1, GLI2, ADRA1A
